Paper: PMC10134770
Source: Rummagene, which extracts columns of genes from supplementary tables. Genes are given as human symbols even where the study used another organism, and not in the table's order.

Column: JGH3-7-249.nxml--Gene
Caption: overall survival of patients with TERT promoter mutations was shorter (HR 1.94, 95% CI 1.18–3.**2**)  Common genetic aberrations in hepatocellular carcinomaTERT promoterTP53CTNNB1AXIN1ARID1ACDKN2AARID2FGF3, FGF4 or FGF19
Genes (6): ARID1A, ARID2, AXIN1, CDKN2A, CTNNB1, TP53
